Paper: PMC11935343
Source: Rummagene, which extracts columns of genes from supplementary tables. Genes are given as human symbols even where the study used another organism, and not in the table's order.

Column: mmc1.xlsx-Sheet3-Upregulated_in_DBD_P_0_05
Genes (177): ADAMTS4, ADGRG3, AGR3, AKIRIN1, AMD1, ANXA1, AREG, ARG2, ARL5B, ATF3, ATP1B3, B3GNT5, B4GALT1, BAG3, BCL3, BCL7B, BHLHE40, BMP2, BTG3, C11orf96, CCL2, CCL20, CCNH, CCNL1, CD83, CH25H, CHD1, CHSY1, COQ10B, CREM, CRISPLD2, CSF3, CSRNP1, CXCL1, CXCL2, CXCL3, CXCL8, DDX3X, DLC1, DUSP5, DUSP6, DYRK3, EGR3, EIF4A3, ELF3, ELL2, ELOVL5, EMP1, EPHA2, ETF1, ETS2, EZR, F3, FCAR, FOSB, FOSL2, GADD45A, GADD45B, GJA1, HAS2, HBEGF, HEYL, ICAM1, IER3, IL6, IRF1, ITPKC, JMJD1C, JOSD1, JUNB, JUND, KDM6B, KLF10, KLF6, LDLR, LMNA, MAFF, MAFK, MAP2K3, MAP3K8, MAPK1IP1L, MAPKAPK2, MAT2A, MCL1, MGAM, MIDN, MLLT11, MMP19, MPZL3, MT1A, MT1B, MT1E, MT1G, MT1M, MT1X, MT2A, MYADM, MYC, NAMPT, NDEL1, NFIL3, NFKBIA, NFKBIZ, NR4A1, NR4A2, NR4A3, ODC1, OSGIN2, PARD6B, PDE4D, PELI1, PHLDA1, PIGA, PLK3, PNP, PPARGC1A, PPP1R15A, PPP1R15B, PPP4R1, PRMT9, PRXL2C, PTGS2, PTP4A1, PURB, PXDC1, RANBP2, RASEF, RASGEF1B, RBM3, REL, RFX2, RGS16, RGS2, RND1, RND3, RNF122, SDE2, SELE, SERPINB1, SERPINB8, SERTAD1, SGK1, SGMS2, SKIL, SLC16A6, SLC19A2, SLC25A25, SLC25A32, SLC25A44, SLC2A3, SLC7A5, SMIM12, SOCS2, SOCS3, THBS1, TIPARP, TM4SF1, TNFAIP3, TNFRSF12A, TP53INP2, TRIB1, TSC22D2, UBC, UGCG, USP27X, USP36, VPS37B, WDR45B, XBP1, YBX3, ZBTB21, ZC3H12A, ZC3H12C, ZFAND5, ZFP36, ZNF165, ZNF331

Column: mmc1.xlsx-Sheet3-Upregulated_in_DCD_P_0_05
Genes (89): ACVR2B, AIP, ANXA2R, APOL4, AXIN2, BAG4, BMP4, BRD8, BST2, BTN3A1, BTN3A2, C1QA, CDKN1B, CLK2, CLK4, CMKLR1, CPOX, DBT, DCLRE1C, DCP1B, DORIP1, DPF2, EIF4A2, ELMOD3, FLT3LG, GALT, GIMAP2, GRB7, H4C13, HCFC2, HEATR6, IFIT2, ING4, KCNE3, LPAR5, LRIG2, MEOX2, MTNAP1, NAPEPLD, NCK1, ORAI3, PCDH18, PDIK1L, PPFIBP2, PRICKLE4, PRKAB2, PWWP2A, RBM43, RNASEL, SEPSECS, SESN1, SLC25A30, SLC7A6OS, SLFN12, SNAPC3, STAC, SUFU, TAF5, TAMM41, TIGD7, TIRAP, TMEM37, TRIM23, TRIM32, TRIM68, TXNIP, UBA7, UHRF2, VIPAS39, WDR48, ZCCHC4, ZFP62, ZFP90, ZKSCAN3, ZNF2, ZNF234, ZNF284, ZNF382, ZNF391, ZNF44, ZNF449, ZNF585A, ZNF615, ZNF616, ZNF623, ZNF780A, ZNF785, ZNF844, ZSCAN26
